Paper: PMC2709437
Source: Rummagene, which extracts columns of genes from supplementary tables. Genes are given as human symbols even where the study used another organism, and not in the table's order.

Column: pone.0006335.s001.xls-Sheet1-Unnamed_5
Caption: measure was greater than the 4, and the fold change was at least 1.2. **Table S1**  Affymetrix gene array analysis comparing resting human skeletal muscle of women with men. Original Affymetrix data. LogFC; Log fold-change, NLogP;negative log of the p value (>4.0), F; Woman M; Man.(0.04 MB XLS)  Click here for additional data file
Genes (53): ACAA2, ADPRHL1, AIMP2, ALDH1A1, ALDH2, ANGPT1, APLP2, ASS1, ATPAF1, ATRNL1, CAT, CCNH, CD24, CD36, CDKN1C, DAAM2, DDX3X, DDX3Y, EIF1AY, EIF2S3, FAM13A, FKBP9, GET1, GRB10, HADHB, IRX3, KDM5D, KDM6A, LPL, MAPK6, MMD, N4BP2L1, NDFIP2, NRIP1, PLXNC1, RAPGEF2, RCAN2, RCHY1, RPS4Y1, SIX1, SLC1A4, SNRPN, SPTBN1, TBC1D1, TLE1, TPD52, UCP2, USP31, USP9Y, WWP1, ZFP36L2, ZFY, ZNF33A
